Paper: PMC2212741
Gene lists read by software from the paper's tables and supplementary files (Rummagene). Names were converted to human gene symbols, whatever the organism studied; row order is not kept.

Column: 20032234.nxml--PAN
Caption: and NACHT domain–containing (PAN) family of proteins, which has at least 15 human members (**Table I**)  PAN Family ProteinsCryopyrinPAN1PAN2PAN3PAN4PAN5PAN6PAN7PAN8PAN9PAN10PAN11PAN12PAN13PAN14NAC
Genes (12): NLRP10, NLRP11, NLRP12, NLRP13, NLRP14, NLRP2, NLRP5, NLRP7, NLRP8, NLRP9, PAN2, PAN3

Column: 20032234.nxml--Alternative
Caption: and NACHT domain–containing (PAN) family of proteins, which has at least 15 human members (**Table I**)  PAN Family ProteinsCryopyrinPAN1PAN2PAN3PAN4PAN5PAN6PAN7PAN8PAN9PAN10PAN11PAN12PAN13PAN14NAC
Genes (14): NLRC5, NLRP1, NLRP10, NLRP11, NLRP13, NLRP14, NLRP2, NLRP3, NLRP4, NLRP5, NLRP6, NLRP7, NLRP8, NLRP9
